Gene lists read by software from the paper's tables and supplementary files (Rummagene). Names were converted to human gene symbols, whatever the organism studied; row order is not kept.

Genes (200): ELF3, CISH, RHOBTB3, TGM2, KAZN, RBBP8, EEIG1, ADCY9, SOX3, MPPED2, MYBBP1A, TOB1, SNX24, DHRS3, NHERF1, JAK2, CALCR, PAPSS2, NCOR2, SVIL, NXT1, PTGES, SLC37A1, HR, MAST4, FKBP5, ABLIM1, SYT12, GREB1, P2RY2, TIPARP, DEPTOR, MSMB, SEC14L2, MICB, REEP1, DYNLT3, KCNK5, IGFBP4, DLC1, SLC26A2, UNC119, LRIG1, TIAM1, SULT2B1, AKAP1, MED24, ARL3, OVOL2, PMAIP1, PRSS23, MREG, BCL11B, AREG, PEX11A, SIAH2, ALDH3B1, CHPT1, PODXL, WWC1, KRT15, ABHD2, RARA, PLAAT3, MAPT, LAD1, PDLIM3, STC2, ANXA9, FARP1, SCNN1A, SLC39A6, IL6ST, TPBG, MYBL1, GFRA1, MYB, FRK, KRT18, WFS1, SLC27A2, SLC7A2, SLC22A5, CBFA2T3, TFF1, OPN3, KLF10, CANT1, MLPH, SLC2A1, SLC16A1, CCN5, GLA, CALB2, PDZK1, CELSR1, CXCL12, FLNB, DHCR7, KRT8, AFF1, ESRP2, FHL2, CLDN7, ABAT, INPP5F, ASB13, HSPB8, RHOD, MUC1, HES1, SLC1A1, CD44, RPS6KA2, ELOVL5, ELOVL2, RET, BLVRB, INHBB, TMEM164, CA12, NBL1, FKBP4, NAV2, KLF4, ABCA3, THSD4, GAB2, ENDOD1, ADD3, PGR, SYNGR1, AR, TUBB2B, KLK10, MED13L, KDM4B, EGR3, TJP3, MYOF, OLFML3, TBC1D30, RAPGEFL1, ELF1, BHLHE40, SLC19A2, SFN, BAG1, AQP3, RAB31, SLC24A3, SLC7A5, DHRS2, MINDY1, RETREG1, PPIF, SYBU, B4GALT1, ZNF185, KRT19, ADCY1, CELSR2, MYC, NPY1R, BCL2, SLC1A4, ISG20L2, TPD52L1, IL17RB, TTC39A, SEMA3B, CYP26B1, CLIC3, SCARB1, CCND1, NADSYN1, XBP1, KRT13, NRIP1, FOS, SH3BP5, OLFM1, TGIF2, IGF1R, FDFT1, KCNK15, TFF3, RASGRP1, UGCG, RRP12, TSKU, FCMR, TMPRSS3, GJA1, RAB17, ITPK1, FOXC1, AMFR, TFAP2C, FASN
Column: aging-15-204582-s002.docx-0-HALLMARK_ESTROGEN_RESPONSE_EARLY
Caption: To find independent prognostic factors, we downloaded ERGs sets (**Supplementary Table 1**)

Genes (200): MDK, FOXC1, MAPK13, CDC6, SERPINA1, SLC22A5, COX6C, OPN3, TPSAB1, JAK1, NCOR2, PTPN6, RBBP8, SLC7A5, OLFM1, MOCS2, TRIM29, CDC20, ST6GALNAC2, KLK11, MAPT, BATF, TJP3, CELSR2, STIL, BCL2, SLC1A4, FKBP4, FDFT1, CDH1, ASCL1, ST14, EEIG1, SORD, AMFR, SCUBE2, CD9, SCNN1A, TFAP2C, SLC27A2, JAK2, SLC29A1, SCARB1, ALDH3A2, HOMER2, TFF3, CISH, ATP2B4, NRIP1, PDCD4, NPY1R, ADD3, UNC13B, PDLIM3, ABHD2, CCNA1, HSPB8, TPD52L1, CLIC3, NBL1, TST, GJB3, IDH2, ARL3, CALCR, CHPT1, SGK1, ZFP36, TOP2A, PAPSS2, PCP4, RAPGEFL1, SLC24A3, RAB31, ANXA9, TMPRSS3, IGFBP4, TOB1, TH, DUSP2, S100A9, IGSF1, BAG1, SFN, CXCL12, HSPA4L, ACOX2, TFPI2, SULT2B1, KCNK5, DLG5, TFF1, ETFB, FOS, NXT1, HR, RABEP1, PTGER3, ASS1, RPS6KA2, PLAC1, SEMA3B, PLK4, ABCA3, DYNLT3, KRT13, IL17RB, HPRT1, MYB, FKBP5, CA2, MEST, GINS2, FABP5, LTF, OVOL2, IMPA2, SERPINA3, CCND1, GFUS, SLC26A2, BLVRB, DHCR7, SLC16A1, DNAJC1, GALE, NMU, SOX3, IL6ST, DNAJC12, HMGCS2, PPIF, LLGL2, METTL3, FLNB, KLF4, CYP4F11, CHST8, XRCC3, AFF1, ITPK1, DHRS2, SNX10, PTGES, SERPINA5, UGDH, PRLR, DCXR, CPE, GAL, GLA, NHERF1, NAB2, XBP1, FGFR3, CD44, KIF20A, SIAH2, LARGE1, ELOVL5, CACNA2D2, PLAAT3, PRKAR2B, KRT19, ISG20, LSR, PGR, CAV1, LAMC2, WFS1, CKB, ALDH3B1, PRSS23, FARP1, GPER1, MICB, PKP3, ID2, MYOF, CCN5, BTG3, EMP2, TPBG, KLK10, TNNC1, SLC2A8, AGR2, PERP, CXCL14, TSPAN13, FRK, PLXNB1, CYP26B1, TIAM1, AREG, RNASEH2A, EGR3, RET, PDZK1, CA12
Column: aging-15-204582-s002.docx-0-HALLMARK_ESTROGEN_RESPONSE_LATE
Caption: To find independent prognostic factors, we downloaded ERGs sets (**Supplementary Table 1**)

Genes (298): CAV1, LRIG1, NMU, DYNLT3, IGFBP4, SVIL, SLC22A5, SNX10, KIF20A, FOXC1, DEPTOR, ETFB, ALDH3B1, ELOVL2, FRK, LTF, ID2, PKP3, KRT8, DNAJC1, CBFA2T3, SLC27A2, CA12, EGR3, KDM4B, IL17RB, FKBP5, RARA, LSR, HSPA4L, KRT19, MICB, PDCD4, SLC2A1, CDC20, MDK, AQP3, MYBL1, SGK1, BTG3, PLAAT3, GJB3, GREB1, KLF4, PGR, SEMA3B, RET, OLFM1, KRT13, TNNC1, REEP1, AREG, SYT12, ABHD2, MYOF, TRIM29, MAST4, NBL1, FARP1, PTGES, SLC7A5, AR, TFF3, BLVRB, CHPT1, DLC1, RNASEH2A, MREG, TUBB2B, SYBU, CANT1, ASB13, GJA1, KCNK15, PEX11A, UNC119, ISG20, PRSS23, RBBP8, PTGER3, FDFT1, PLXNB1, CXCL12, NADSYN1, HPRT1, SLC26A2, TST, ALDH3A2, PPIF, GFRA1, KRT18, ASS1, IGF1R, PTPN6, B4GALT1, IDH2, ADCY9, DHCR7, SLC1A1, MAPK13, CPE, MEST, CA2, STC2, CALB2, TMEM164, BCL2, TGM2, NXT1, PLK4, MLPH, ATP2B4, TTC39A, RPS6KA2, PRKAR2B, PMAIP1, CDC6, MED24, MYBBP1A, EEIG1, CLDN7, INHBB, ZNF185, ADD3, PODXL, WFS1, CACNA2D2, XRCC3, SLC24A3, PLAC1, KLK10, GALE, SCNN1A, LARGE1, PAPSS2, EMP2, SH3BP5, CYP4F11, HOMER2, TIAM1, ASCL1, ZFP36, TSKU, TPBG, STIL, ISG20L2, TSPAN13, S100A9, NAV2, TFAP2C, FHL2, LAD1, SULT2B1, RRP12, METTL3, PDZK1, TMPRSS3, SERPINA3, MOCS2, CCNA1, TOB1, SLC16A1, SLC19A2, GAB2, CHST8, MINDY1, RHOBTB3, SFN, LLGL2, PRLR, TOP2A, PDLIM3, GPER1, CXCL14, MPPED2, MUC1, NAB2, CCND1, RAB31, NPY1R, SLC39A6, KAZN, MSMB, RAB17, SYNGR1, NRIP1, RASGRP1, SERPINA5, CISH, ADCY1, RHOD, OPN3, RETREG1, OVOL2, CYP26B1, ABLIM1, ENDOD1, CDH1, SNX24, DUSP2, THSD4, PCP4, INPP5F, SCARB1, SLC29A1, FOS, KRT15, SIAH2, ITPK1, MYC, JAK1, CELSR1, KLK11, ST14, JAK2, FLNB, ANXA9, GINS2, ELF1, RAPGEFL1, TPD52L1, CKB, BHLHE40, DCXR, TIPARP, CALCR, AFF1, DHRS3, KCNK5, GLA, BAG1, GFUS, ST6GALNAC2, UNC13B, SLC7A2, GAL, COX6C, HES1, SORD, TFF1, CELSR2, HMGCS2, RABEP1, AKAP1, ESRP2, IGSF1, TBC1D30, TH, DLG5, ACOX2, BATF, LAMC2, TFPI2, UGCG, DHRS2, OLFML3, MYB, HR, NCOR2, ABCA3, CLIC3, DNAJC12, BCL11B, FABP5, UGDH, AGR2, SLC2A8, PERP, NHERF1, IMPA2, TGIF2, ABAT, SOX3, TJP3, ELF3, P2RY2, MAPT, SLC37A1, SEC14L2, CD44, CD9, FGFR3, FCMR, ELOVL5, ARL3, IL6ST, SCUBE2, KLF10, AMFR, SLC1A4, TPSAB1, MED13L, SERPINA1, FASN, WWC1, HSPB8, CCN5, FKBP4
Column: aging-15-204582-s003.docx-0-Genes
Caption: and filtered out duplicate and poorly expressed genes, leaving 299 genes for subsequent analysis (**Supplementary Table 2**)

Paper: PMC10042678
